Gene lists read by software from the paper's tables and supplementary files (Rummagene). Names were converted to human gene symbols, whatever the organism studied; row order is not kept.

Genes (8): ATP5PF F10 F2 F3 F5 F7 F8 F9
Column: pone.0320765.s004.docx-0-Factor; pone.0320765.s005.docx-0-Code

Paper: PMC11960922
